Paper: PMC11653910
Source: Rummagene, which extracts columns of genes from supplementary tables. Genes are given as human symbols even where the study used another organism, and not in the table's order.

Column: 12882_2024_3885_MOESM1_ESM.xlsx-Table_S1-Unnamed_0
Genes (1015): C12orf56, FOLR1, MS4A7, GIMAP7, CNST, CTHRC1, TIPE1, SLC2A3, VEGFC, SUCNR1, AGMAT, GPX3, TIE1, SLC4A11, CXCR2, AOC1, ERICH4, ZNF365, C6, CX3CR1, MEIS2, TRIM63, LGALS2, EMX2, CYSLTR1, BHMT2, GGACT, COL12A1, SH3YL1, JCHAIN, BANK1, ALDH1L1, ERP27, CD86, PCSK1N, TNFAIP3, UCP2, NEDD9, UCHL1, GLIPR1, AMPH, MMP7, FAM110A, DAAM2, CRHBP, TBX3, SLC23A1, APOLD1, CYP4F2, ITGAM, CARD6, GIMAP4, RUBCNL, EPB41L5, FKBP5, WBP2NL, NOX4, IMPA2, FOSL1, GDF15, HSPA1A, TNFRSF21, MSLN, RASL11B, GUCY1A1, MECOM, C1orf54, SLC2A2, HADH, MSR1, LYL1, ECRG4, KLHDC8B, NXF3, TAGLN, SMIM3, ADH6, LUM, ELL2, CFD, FOXQ1, ANKRD33B, COL5A1, PLS1, ADCY3, OGDHL, ASPN, TMEM200A, GSTM5, PRCP, IER2, EEIG2, LY86, PNP, PCOLCE, HPD, MXRA5, CISH, PKN3, SLC27A3, TTR, LCP1, BTC, FBXO21, RFTN1, KIF20A, CD58, SUSD5, HCLS1, GATA3, FAM81B, FOS, SASH3, CMBL, TEX11, RNF186, EBF1, PCDH12, PHYHIPL, OMD, ATOH8, PSMB9, TMEM140, WARS1, TMEM38B, RHOBTB2, ITGB2, AREG, ETNK2, CD274, PROX1, HSD11B1, GMFG, AGTR1, ANKS1B, HLA-DPA1, PPARGC1A, CCDC181, CALB1, GADD45G, TLR1, GHR, FERMT3, PDGFRA, REEP6, C1QB, UGT2A3, KCNMB1, EPPK1, MRLN, NFKBIZ, IGSF21, COL3A1, ZNF331, KCNK6, PLN, TGFBI, TSC22D3, SLFN12, ID3, ESM1, SOX4, SLAMF7, MCAM, RASD1, OR51E1, VAV1, SOSTDC1, SLC14A1, AEBP1, SLC23A3, IER3, ZWINT, IL10RA, BMP4, MFNG, ENTPD5, LNX2, KLF6, CLCN5, CDO1, RASL12, COL15A1, CCRL2, CCL8, FGA, CACNB3, CEBPD, SLC4A4, A1CF, GBP2, DEPTOR, ARRDC2, PRSS23, ACE2, CXCL10, JCAD, PLAC8, PTGS1, UPP2, SPAG5, PWWP3B, XPNPEP2, RNF212B, ID4, SLC47A2, CCL18, SLC34A1, MS4A6A, TINAG, MT1G, HEG1, LONRF1, PROZ, FREM2, TMSB15A, ACMSD, LIPG, ACKR3, RRM2, HSPB8, ATP6V0A4, FNDC1, ZCCHC24, DACT1, FGR, C7, HBEGF, VIL1, ALKAL2, INAFM2, PHYH, DDR2, SFRP4, SHC4, TMEM213, S100A4, CALHM2, NOS3, IGFBP1, BMP2, RADX, MATN2, BBOX1, CLDN2, COL1A1, HGD, LPCAT1, SLC51B, CPA3, KLF5, CLK1, FBLN5, ITGAX, OR7D2, LOXL4, CHODL, MACF1, ABAT, ATG16L2, MGAM, NFIL3, PAQR5, NR4A1, JAG2, USH1C, EGR2, IL2RB, CRACDL, S100A9, GLYATL1, ERAP2, COXFA4L3, SERPINE1, STC1, RGS1, TRIM9, TTC32, BHLHE40, FCN3, CCR1, BIRC3, GARRE1, FOSB, EID3, ATP6V0D2, GLA, KCNJ12, TYRP1, TOB2, TUBB, FCGR3B, SLC17A1, PDE10A, RNF157, PLG, ADGRE5, DOCK10, GATM, CD53, EGR3, SUSD2, SMIM24, FCAMR, SLC22A11, PRKAR2B, PBLD, TMEM176A, ARG2, IDO1, ZNF195, WEE1, CITED2, KCNIP1, MAP7D1, MAEL, AZGP1, HSPA6, FMOD, AVPI1, OSBPL3, KMO, TOX3, TASL, ATP6V1G3, OLR1, SPATA17, COL6A3, SRPX2, EMILIN1, GLYAT, CEBPB, SLC22A2, TMT1B, LTF, LEAP2, ZNF792, MAN2B1, CTSS, MGST1, IFI30, JUN, RAC2, ADIRF, C2CD4A, FCER1G, FMO4, VSIG4, TMEM252, EPB41L2, EDNRA, EHD3, CIART, COL5A2, SLC6A13, BTG2, KLF10, A2M, NINL, MMP1, CDC37L1, NAGK, MTERF1, PLPPR1, CPN2, EMP3, EPHA2, LRRC17, MPEG1, ACADL, SOX18, TIPARP, ZBTB16, WDR49, NR1H4, CYP2B6, REL, C1QC, HDHD3, GJA5, SLC39A5, SLC5A10, PHACTR3, NREP, JUNB, EGF, SERPINA1, CD79B, CFAP210, CRISPLD2, GATA6, LONRF2, MYRIP, HSPA4L, PDE4D, ITGBL1, PPP1R15B, STING1, CSF1R, LPAR6, RNF152, HENMT1, TNC, SLC26A4, PPP1R14A, BTK, NFE2L3, CLYBL, CTH, PPP1R10, PGF, POPDC2, ABCB1, C3, ALB, GZMA, SYT4, GPT2, LYZ, RASGRF2, COL4A1, TMOD1, PRXL2B, BCAT1, CRTAM, FABP3, TMEM223, UNC5CL, PARD6B, RBP5, SELL, COL21A1, CXCL2, ECM1, NPL, SLC22A4, ALDH8A1, MMP12, ZNF165, HOOK1, ISG15, PMAIP1, F13A1, HAO2, SLC22A12, FMNL3, CYP4A11, ACO1, TLN2, SDC1, ESRRG, FRZB, MOXD1, SLC47A1, SERPINA6, C16orf54, MBD5, CLEC1A, NET1, ADGRG6, SYNM, CNTN3, DUSP1, EHHADH, COMP, RHPN2, MIDN, FGG, MS4A4A, TRIB1, SLAIN1, PEAK1, SUSD3, PIPOX, APOD, AKR7A3, AGT, TWIST1, LDLRAP1, ZFP36, FGFR2, GATA5, MICALL1, PXDN, CLK4, MMEL1, RNF128, DEFB1, HPN, GIPC2, CLSTN2, CD34, CLEC4E, TMEM174, CRYL1, NDC80, CCDC198, ZYG11A, SLC17A3, DAO, GABRA2, C11orf96, CPED1, SH3GL2, IL18RAP, CD48, CYBB, FAM162B, PTTG1, RUNDC3B, NR4A2, BKGD, TMED6, PDZK1IP1, CCN1, MRC2, CUBN, AK4, ADGRG2, NUP58, ARHGAP21, NAPSA, CPNE2, KL, MICALL2, CD36, OAS1, DMGDH, LRP2, C3orf70, PLA1A, CYB561D1, BNC1, SLC22A6, PER1, APLNR, KCNJ15, UBD, FAM13C, KNG1, RNASE1, SHANK2, APOBEC3A, PLIN2, HOGA1, TRIM35, NXPH2, MN1, GLB1L2, HSPA1L, MUC13, ZNF124, IL33, PROCR, RND3, IRF2BP2, PRAP1, SLC6A19, ADGRE2, LRRC19, FCER1A, AQP2, CCM2L, RAB17, FOSL2, GLDC, SLIT2, C12orf75, ITGAL, GAL3ST4, HSD11B2, TCIRG1, TRIL, NPDC1, FAM110C, SALL1, PTER, FTCD, GNA15, CRYM, TNFRSF1B, CCDC80, SSUH2, IGFBP6, SPATA2L, PLA2G4C, PPP1R3C, CTXN3, CXCL6, RDH12, SH3RF3, RASSF10, ADAP2, PLEKHH2, EGR1, TMEM176B, EPB41L3, MTTP, TIAM1, CEBPA, ACSF2, RAPH1, DNAJC22, GNG2, CAVIN3, ENPP3, ITM2A, HBB, CPE, KLF9, SOWAHC, NFKBIA, GPAT3, ARG1, NRP1, SLC19A2, FOLH1, MT2A, SLC40A1, TPX2, ARC, FAM151A, NPY1R, HSPA1B, HRG, SPRY2, GIMAP6, ERRFI1, ZNF189, NAT8, RIDA, CCDC3, TMEM45A, RBBP8, MAOA, SFXN2, TRHDE, ATP13A3, SLC7A7, MARVELD1, FN1, GSTA1, SST, PHLDA2, LPL, DHDH, ACTN1, SLC13A1, AFM, PTGFRN, SFXN1, NT5E, RDH10, MAFF, KCTD15, PCK2, FXYD5, SMAD7, S100A2, SLC20A1, PEPD, COLEC11, GSTA3, CDH16, CXCL11, RALYL, CXCL9, GPR65, GBA3, MT1X, FMO1, CNGA1, WFDC1, SLC3A1, ERVMER34-1, C1orf21, DPP4, GBP1, RBM11, DNAJB4, PTPN1, RGN, FPR1, SLC10A2, SAMHD1, SYT11, ITIH2, SLC25A18, OLFML3, PRDM1, DCXR, PSAT1, EVI2A, SFRP2, HLX, RSPH14, G6PC1, TMEM52B, PLD6, ZFPM2, PIEZO2, TFPI2, PIK3C2B, IL7R, JUND, GOLGA8A, SLC22A5, TUBAL3, GIMAP1, EPCAM, CCDC137, AKAP19, ELF3, MLF1, SLC16A9, KIAA1958, DDIT4, CALML4, JPH1, SFRP1, NR4A3, PTN, ACSM3, POLE2, FIBIN, CCND1, PRLR, DEPP1, GC, SLC12A3, LRRTM2, FMO3, GK, PPP1R15A, CD44, HSD17B14, GABRP, FAP, NELL1, CRIP1, TYMS, TOP2A, SLC7A9, FCGBP, IL1B, DOK2, CLRN3, LAPTM5, PID1, HOXA13, FXYD6, SLC1A1, FGL2, PYCARD, KLF2, BCL2A1, ABCC6, CXCL16, SIK2, DOCK2, ADH1B, FGB, CSRNP1, SLC15A1, UNC5B, C1QA, GALM, CHGB, IFI27, ELMOD1, AP1M2, LGALS3, SGIP1, COLEC12, IP6K3, IGSF6, AMDHD1, FPR3, ASS1, C3AR1, GJA4, DPEP1, UPK1B, ACADSB, ANPEP, ENG, CNRIP1, PVALB, FLRT3, TET2, SUGCT, GJB2, MYC, WDR72, PCDH18, ADAM12, FBP1, MIOX, GZMK, SLPI, AOC3, ELOVL4, POSTN, CYP3A7, NSUN7, CBR3, DPYS, LRRC32, CDKN1A, NANOS1, CD180, SNX30, ITPKC, TAC1, NETO2, BAMBI, NPY5R, HHEX, RGS2, IRF8, KLHL15, LMO2, SCG5, DEPDC7, CCL4, AOX1, SNAI2, PM20D1, CLIC2, NCOR2, RAMP2, CCN6, RHOU, TRIM6, ITPRIP, ADGRA2, NUDT10, SULT1C2, BHMT, ALDH6A1, SOX9, IYD, UPB1, DUSP6, VNN1, ZNF521, TMEM44, SYNPO2, SOCS3, MRO, SERPINB2, SERTAD1, GNG11, LDLRAD4, HCK, GADD45B, LAMA2, IGSF11, COL16A1, SLC5A12, ING1, CLDN10, ARHGEF15, RHOB, DAPK2, SLC27A2, ACSM5, AKR1B10, ADRB2, FRMD6, HOXB6, FHL5, PLAGL2, KCNJ16, ECSCR, FBN1, INKA1, FABP1, PLA2G4A, SLC25A25, CD52, COL1A2, USP2, ATF3, PAH, COL4A2, SYNE3, EZH2, DNAJB1, SLC22A8, PLEK, CAVIN2, PCK1, CLTRN, APOH, CYP8B1, HTR2B, S100A8, GGH, PBK, QPRT, CD300LF, SERPINF1, GJC1, CDH11, LILRB2, S100P, FOLR2, DDC, RTN1, PCF11, RERGL, ARSL, TSPAN1, PRODH2, LILRB1, MCL1, RGS5, ADCY4, GRB14, MMP2, S100A12, DIO1, ICAM2, TNFSF15, NOCT, SPSB1, JPT1, PRAG1, GAREM1, PDE4B, AKR1C3, CXCL14, RNASE6, KHK, TNFSF10, ABCC2, GKAP1, SLC13A3, SHE, TYROBP, CTTNBP2, PHLDA1, HLA-DQA1, GPR34, MT1F, DUSP2, CTNNA3, ANGPTL3, PCDH17, PLA2G7, EVA1A, THBS2, TCIM, MARCKS, MT1M, UGT3A1, VCAN, PNPLA3, ETNPPL, GOT1, CPNE4, ALDOB, AKR1C1, CKS2, HSPH1, NME5, SELE, STK17B, ANK2, MATCAP2, TMEM232, LILRA1, EXPH5, CD69, SHMT1, PER2, TGIF1, GGTA1, CYP27B1, ANKRD50, SLCO4C1, SOX17, PRELP, BAG3, LHFPL2, HOMER1, APOM, PDK4, CD14, CCR5, APOC1, CAPN3, RYR3, ZNF691, IL6R, PON1, TMEM131L, RBP4, AGXT2, TLR2, CLEC5A, GGT6, RELN, ENPP6, NRG3, MRAS, ACTA2, KLF4, KCNK5, RTKN, HLA-DQB1, NRARP, TOR4A, CLDN8

Column: 12882_2024_3885_MOESM2_ESM.xlsx-Sheet1-gene; 12882_2024_3885_MOESM3_ESM.xlsx-Sheet1-mRNA
Genes (6): SERTAD1, EZH2, NFKBIA, JUN, CD274, UCHL1
